Paper: PMC8176228
Source: Rummagene, which extracts columns of genes from supplementary tables. Genes are given as human symbols even where the study used another organism, and not in the table's order.

Column: Data_Sheet_1.doc-0-Gene
Caption: LoRRca MaxSis (Laser-Assisted Optical Rotational Cell Analyzer, Mechatronics, NL) (Zaninoni et al., 2018, see **Supplementary Materials**)  Genes associated with CHAs investigated through a 43 genes-targeted Next Generation Sequencing panel  Click here for additional data file
Genes (15): GCLM, SPTA1, ABCB6, ANK1, SBDS, TPI1, AK1, SLC2A1, GPX1, HK1, KLF1, G6PD, ENO1, PKLR, PFKM

Column: Data_Sheet_1.doc-0-Gene_1
Genes (13): KCNN4, SEC23B, ALAS2, SPTB, GSR, GLRX5, SLC4A1, EPB41, NT5C3A, PIEZO1, GATA1, ABCG5, PGK1

Column: Data_Sheet_1.doc-0-Gene_2
Genes (14): GPI, RHAG, PFKL, ABCG8, PGM1, GCLC, EPB42, KIF23, GSS, SLC25A38, ALDOA, STOM, SLC11A2, CDAN1

Column: fphys-12-684569.nxml--Gene
Caption: Group 1, with an overall sensitivity of the t-NGS of 74% (Figure 1A and **Table 1**)  Results of NGS analysis in 64 patients with congenital hemolytic anemiaPKLRGPIG6PDPIEZO1SEC23BABCG8SLC4A1SPTA1SPTBANK1EPB42HK1NT5C3AABCG5ALAS2KCNN4TPI1
Genes (17): SPTB, PKLR, ANK1, G6PD, GPI, ALAS2, SEC23B, NT5C3A, SLC4A1, KCNN4, EPB42, ABCG8, SPTA1, ABCG5, PIEZO1, HK1, TPI1
